Paper: PMC9008934
Gene lists read by software from the paper's tables and supplementary files (Rummagene). Names were converted to human gene symbols, whatever the organism studied; row order is not kept.

Column: 40478_2022_1356_MOESM1_ESM.xlsx-Table_1_-_Imputed_Data-Unnamed_1; 40478_2022_1356_MOESM1_ESM.xlsx-Table_7_-_DS_vs_EOAD-Unnamed_1
Caption: Proteomic analysis of plaques and neighboring non-plaque tissue identified 2259 proteins (Additional file **1**)  Additional file 1: Table S1. Total imputed dataset. Table S2. Unimputed data. Table S3. Proteins enriched in plaques in both EOAD and DS (used to generate Figs. 2 and 4). Table S4. Proteins uniquely enriched in plaques in EOAD. Table S5. Proteins uniquely enriched in DS plaques. Table S6. Chromosome 21 proteins identified in our proteomic analysis. Table S7. DS vs EOAD plaque protein differences
Genes (2243): A2M A2ML1 AAK1 AARS1 AASDHPPT ABAT ABHD10 ABHD11 ABHD14B ABHD16A ABI1 ABI2 ABLIM1 ABLIM2 ABR ACAA1 ACAA2 ACACA ACAD8 ACAD9 ACADM ACADSB ACADVL ACAN ACAT1 ACAT2 ACBD7 ACLY ACO1 ACO2 ACOT1 ACOT13 ACOT7 ACOT9 ACOX1 ACP1 ACP2 ACSBG1 ACSL1 ACSL3 ACSL6 ACSS1 ACSS3 ACTA1 ACTB ACTN1 ACTN2 ACTN4 ACTR1A ACTR1B ACTR2 ACTR3 ACTR3B ACY1 ACYP1 ACYP2 ADAM22 ADAM23 ADAP1 ADD1 ADD2 ADD3 ADGRL1 ADH5 ADO ADPRS ADSS2 AFG3L2 AGAP2 AGAP3 AGK AGL AGPAT1 AGRN AGT AHCY AHCYL1 AHCYL2 AHNAK AHSA1 AIDA AIFM1 AIMP1 AIP AJM1 AK1 AK3 AK4 AK5 AKAP12 AKR1A1 AKR1B1 AKR1C3 AKR7A2 ALAD ALCAM ALDH1A1 ALDH1L1 ALDH2 ALDH3A2 ALDH4A1 ALDH5A1 ALDH6A1 ALDH7A1 ALDH9A1 ALDOA ALDOC AMER2 AMPD2 AMPH ANK2 ANK3 ANKFY1 ANKS1B ANLN ANXA1 ANXA11 ANXA2 ANXA3 ANXA4 ANXA5 ANXA6 ANXA7 AP1B1 AP1G1 AP1M1 AP1S1 AP2A1 AP2A2 AP2B1 AP2M1 AP2S1 AP3B2 AP3D1 AP3M2 AP3S1 APCS APEH APEX1 APLP1 APLP2 APMAP APOA1 APOC3 APOD APOE APOL2 APOO APP APPL1 APPL2 APRT AQP1 AQP4 ARF1 ARF4 ARF5 ARFGAP1 ARFGEF3 ARFIP2 ARG1 ARHGAP1 ARHGAP26 ARHGAP44 ARHGDIA ARHGEF2 ARHGEF7 ARL15 ARL2 ARL3 ARL6IP5 ARL8A ARL8B ARMCX3 ARPC1A ARPC1B ARPC2 ARPC3 ARPC4 ARPC5 ARPC5L ARRB1 ASAH1 ASMTL ASRGL1 ASS1 ASTN1 ATAD3A ATAT1 ATCAY ATG3 ATG7 ATG9A ATIC ATL1 ATP1A1 ATP1A2 ATP1A3 ATP1B1 ATP1B2 ATP2A2 ATP2B1 ATP2B2 ATP2B3 ATP2B4 ATP5F1A ATP5F1B ATP5F1C ATP5F1D ATP5ME ATP5MF ATP5MG ATP5PB ATP5PD ATP5PF ATP5PO ATP6AP1 ATP6V0A1 ATP6V0D1 ATP6V0D2 ATP6V1A ATP6V1B2 ATP6V1C1 ATP6V1D ATP6V1E1 ATP6V1F ATP6V1G1 ATP6V1G2 ATP6V1H ATP8A1 ATP8A2 ATP9A ATPAF1 ATXN10 AUH AVL9 AZGP1 B4GAT1 BAG3 BAG6 BAIAP2 BASP1 BBLN BBOX1 BCAN BCAP31 BCAS3 BCKDHA BCL2L13 BCR BCS1L BDH1 BDH2 BIN1 BKGD BLMH BLVRA BLVRB BMERB1 BOLA2 BPHL BPNT1 BRK1 BRSK1 BRSK2 BSG BSN C11orf68 C1QA C1QB C1QBP C1QC C1orf198 C2CD2L C2CD5 C3 C4A C4B C9 CA1 CA2 CA4 CAB39 CACNA1E CACNA2D1 CACNB4 CACYBP CADM1 CADM2 CADM3 CADM4 CADPS CALB2 CALM3 CALML5 CALR CALU CAMK1 CAMK1D CAMK2A CAMK2B CAMK2D CAMK2G CAMK4 CAMKK1 CAMKV CAMSAP3 CAND1 CANX CAP1 CAP2 CAPG CAPN1 CAPN2 CAPNS1 CAPS CAPZA1 CAPZA2 CAPZB CARHSP1 CARMIL2 CARS1 CASK CASKIN1 CASP14 CAT CBR1 CBR3 CCDC124 CCDC22 CCDC6 CCK CCT2 CCT3 CCT4 CCT5 CCT6A CCT7 CCT8 CD200 CD44 CD47 CD59 CD81 CD9 CDC37 CDC42 CDC42BPB CDC42EP4 CDC50A CDH13 CDH2 CDIP1 CDK5 CDS2 CDSN CEND1 CEP170 CEP170B CFH CFL1 CFL2 CHCHD3 CHCHD6 CHDH CHGA CHGB CHL1 CHMP4B CHMP6 CHN1 CHORDC1 CHP1 CISD1 CIT CKAP4 CKAP5 CKB CKM CKMT1A CLASP1 CLASP2 CLCN6 CLCN7 CLDN11 CLIC1 CLIC4 CLIP2 CLSTN1 CLSTN3 CLTA CLTB CLTC CLU CLVS2 CMAS CMBL CMPK1 CMTM4 CNDP2 CNKSR2 CNN3 CNP CNPY2 CNRIP1 CNTN1 CNTN2 CNTNAP1 CNTNAP2 COA3 COASY COL18A1 COL25A1 COL4A2 COL4A5 COL6A3 COMT COPA COPB1 COPB2 COPS2 COPS3 COPS4 COPS5 COPS6 COPS7A COPS8 CORO1A CORO1B CORO1C CORO2B COTL1 COX4I1 COX5A COX5B COX6B1 COX6C COX7A1 COX7A2 COX7A2L COXFA4 CP CPE CPLX1 CPLX2 CPNE1 CPNE3 CPNE5 CPNE6 CPPED1 CPT1A CPT2 CRACDL CRAT CRIP2 CRK CRKL CRMP1 CROCC CRTAC1 CRTC1 CRYAB CRYL1 CRYM CRYZ CS CSDE1 CSE1L CSNK1E CSNK2A2 CSNK2A3 CSNK2B CSRP1 CST3 CSTA CSTB CTBP1 CTNNA2 CTNNB1 CTNND1 CTNND2 CTSB CTSD CTTN CUL1 CUL3 CUL4B CUL5 CUTA CXADR CYB5B CYB5R1 CYB5R3 CYC1 CYCS CYFIP1 CYFIP2 CYRIA CYRIB CYTH2 D2HGDH DAAM2 DARS1 DBI DBN1 DBNL DBT DCAKD DCD DCLK1 DCLK2 DCTN1 DCTN2 DCTN3 DCTN4 DCTN5 DCXR DDAH1 DDAH2 DDB1 DDI2 DDOST DDRGK1 DDT DDX1 DDX17 DDX19A DDX39B DDX3X DDX5 DDX6 DECR1 DGKB DGLUCY DHRS7 DHX15 DHX9 DIP2B DIP2C DIRAS1 DIRAS2 DKK3 DLAT DLD DLG1 DLG2 DLG3 DLG4 DLGAP1 DLGAP3 DLST DMAC2L DMD DMTN DMWD DMXL2 DNAJA1 DNAJA2 DNAJA3 DNAJB1 DNAJB2 DNAJB4 DNAJB6 DNAJC11 DNAJC5 DNAJC6 DNASE2 DNM1 DNM1L DNM2 DNM3 DNPEP DNPH1 DOCK4 DPP10 DPP6 DPP7 DPYSL2 DPYSL3 DPYSL4 DPYSL5 DSC1 DSC3 DSG1 DSP DST DSTN DTD1 DTNA DUSP3 DUT DYNC1H1 DYNC1I1 DYNC1I2 DYNC1LI1 DYNC1LI2 DYNLL1 DYNLL2 DYNLRB1 DYNLT3 ECH1 ECHDC1 ECHS1 ECI1 ECM1 EDF1 EEA1 EEF1A2 EEF1B2 EEF1D EEF1G EEF2 EFHD2 EFR3B EHD1 EHD3 EIF2S1 EIF2S2 EIF2S3 EIF3A EIF3B EIF3C EIF3E EIF3G EIF3J EIF3L EIF4A1 EIF4A2 EIF4A3 EIF4B EIF4E EIF4G1 EIF4G2 EIF4H EIF5 EIF5A EIF6 EIPR1 ELAVL1 ELAVL4 ELMO2 ELOB EMC2 EMD EML2 ENAH ENDOD1 ENO1 ENO2 ENOPH1 ENPP6 ENTPD2 EPB41L1 EPB41L2 EPB41L3 EPDR1 EPHA4 EPHX1 EPM2AIP1 EPN1 EPRS1 EPS15L1 ERC2 ERH ERLIN2 ERMN ERMP1 ERO1A ERP29 ERP44 ESD ESYT1 ETF1 ETFA ETFB ETFDH ETHE1 EXOC1 EXOC2 EXOC3 EXOC4 EXOC8 EXOG EZR FABP3 FABP5 FABP7 FAH FAHD1 FAHD2A FAM120A FAM162A FAM171A1 FAM171B FARP1 FARSA FARSB FASN FBXL16 FBXO2 FBXO41 FCGBP FDPS FDXR FECH FERMT2 FERMT3 FGA FGB FGF1 FGF2 FGG FH FHL1 FILIP1 FIS1 FKBP1A FKBP2 FKBP3 FKBP4 FKBP5 FKBP8 FLII FLNA FLNB FLNC FLOT1 FLOT2 FLT1 FMN2 FMNL2 FN1 FN3K FN3KRP FNTA FSCN1 FSD1 FSD1L FTH1 FTL FUBP1 FUS FXYD6 FXYD7 FYN G6PD GAA GABARAPL2 GABBR1 GABBR2 GABRA1 GABRB1 GABRB3 GAD2 GAK GALK1 GAN GANAB GAP43 GAPDH GAPVD1 GARS1 GART GAS7 GATD1 GATD3 GATM GBE1 GCDH GCLC GDA GDAP1 GDAP1L1 GDF10 GDI1 GDI2 GET3 GFAP GFM1 GFRA2 GFUS GGCT GGH GGT7 GHDC GIT1 GJA1 GLIPR2 GLO1 GLOD4 GLRX GLRX5 GLS GLUD1 GLUL GMFB GMPPB GMPR2 GMPS GNA11 GNA13 GNAI1 GNAI2 GNAI3 GNAO1 GNAQ GNAS GNAZ GNB1 GNB2 GNB4 GNB5 GNG12 GNG2 GNG3 GNG7 GNL1 GNPDA1 GOLGA1 GOT1 GOT2 GPC1 GPD1L GPD2 GPHN GPI GPM6A GPNMB GPR158 GPR37L1 GPRC5B GPRIN1 GPS1 GPX1 GPX4 GRB2 GRHPR GRIA1 GRIA2 GRIA3 GRIN1 GRIN2B GRIPAP1 GRK2 GRM2 GRM5 GRN GRPEL1 GSDMA GSDME GSK3A GSK3B GSN GSPT1 GSR GSS GSTK1 GSTM1 GSTM2 GSTM3 GSTO1 GSTP1 GSTT1 GUCY1A2 GUCY1B1 GUK1 GYG1 GYS1 H1-0 H1-2 H1-4 H2AC14 H2AC6 H2AZ2 H2BC13 H2BC21 H4C1 HACD3 HADH HADHA HADHB HAGH HAL HAPLN1 HAPLN2 HAPLN4 HARS1 HBB HBD HBG2 HDHD2 HDHD3 HDLBP HEBP1 HEPACAM HGS HIBADH HIBCH HINT1 HINT2 HINT3 HIP1R HK1 HLA-B HLA-DRA HMGB1 HMOX2 HNRNPA0 HNRNPA1 HNRNPA2B1 HNRNPA3 HNRNPC HNRNPD HNRNPDL HNRNPH1 HNRNPH2 HNRNPH3 HNRNPK HNRNPL HNRNPM HNRNPR HNRNPU HOMER1 HOOK3 HP HP1BP3 HPCA HPCAL1 HPCAL4 HPRT1 HPX HRAS HSD17B10 HSD17B4 HSD17B8 HSDL1 HSDL2 HSP90AA1 HSP90AB1 HSP90B1 HSPA12A HSPA1B HSPA2 HSPA4 HSPA4L HSPA5 HSPA6 HSPA8 HSPA9 HSPB1 HSPB6 HSPB8 HSPD1 HSPE1 HSPG2 HSPH1 HTRA1 HTT HUWE1 HYOU1 IAH1 IARS1 IARS2 IBA57 ICAM1 ICAM5 IDH1 IDH2 IDH3A IDH3B IDH3G IGBP1 IGSF21 IGSF8 IL4I1 ILF2 ILF3 ILK IMMT IMPA1 IMPDH2 INA INPP1 INPP4A IPO5 IPO7 IPO9 IQGAP1 IQSEC1 IQSEC2 IRGQ ISOC1 ISOC2 IST1 ITGA6 ITGAV ITGB1 ITGB2 ITGB4 ITM2C ITPKA ITPR1 IVD JAM3 JUP KARS1 KBTBD11 KCNA2 KCNAB2 KCTD12 KCTD16 KHDRBS3 KHSRP KIAA0513 KIF1A KIF21A KIF2A KIF3B KIF5B KIF5C KLC1 KLC2 KPLCE KPNA3 KPNA4 KPNB1 KPRP KRAS KYAT3 L1CAM LAMB2 LAMC1 LAMP2 LAMTOR1 LANCL1 LANCL2 LAP3 LARP1 LARS1 LASP1 LCN1 LCP1 LDHA LDHB LETM1 LGALS1 LGALS3 LGALS3BP LGALS7 LGALS9 LGALSL LGI1 LGI3 LGI4 LHPP LIMCH1 LIN7A LIN7B LIN7C LINGO1 LLGL1 LMNA LMNB1 LMNB2 LNPK LONP1 LRP1 LRPPRC LRRC40 LRRC47 LRRC4B LRRC57 LRRC7 LRRC8A LSAMP LSM2 LSM3 LTA4H LTF LY6H LYN LYPLA1 LYPLA2 LYPLAL1 LYRM4 LYSMD2 LYZ LZTFL1 LZTS3 MACF1 MACROD1 MACROH2A1 MADD MAG MAGI2 MAL2 MAOA MAOB MAP1A MAP1B MAP1LC3A MAP1S MAP2 MAP2K1 MAP2K2 MAP2K4 MAP4 MAP6 MAP6D1 MAP7D1 MAPK1 MAPK10 MAPK3 MAPK8IP3 MAPRE1 MAPRE2 MAPRE3 MAPT MARCKS MARCKSL1 MARK1 MARK2 MARS1 MAT2A MAT2B MATR3 MBLAC2 MBOAT7 MBP MCCC1 MCCC2 MDH1 MDH2 MDK ME1 ME2 ME3 MECP2 MECR METTL26 MFN2 MGLL MGST3 MICAL3 MIEN1 MIF MINK1 MLC1 MLEC MLF2 MMUT MOB1B MOCS2 MOG MPP2 MPST MRAS MSN MT-CO2 MT-ND5 MTAP MTARC2 MTCH2 MTCL3 MTHFD1 MTPN MTSS2 MTURN MTX2 MVD MVP MX1 MYADM MYH10 MYH14 MYH4 MYH9 MYL12A MYL6 MYL6B MYLK MYO18A MYO5A MYO6 NACA NADK2 NAGK NAMPT NANS NAP1L1 NAP1L4 NAPA NAPB NAPG NAPRT NARS1 NAXD NAXE NBEA NCALD NCAM1 NCAM2 NCAN NCCRP1 NCDN NCEH1 NCK2 NCKAP1 NCKIPSD NCOR1 NCS1 NCSTN NDEL1 NDP NDRG1 NDRG2 NDRG3 NDRG4 NDUFA10 NDUFA11 NDUFA12 NDUFA13 NDUFA2 NDUFA5 NDUFA6 NDUFA7 NDUFA8 NDUFA9 NDUFB10 NDUFB3 NDUFB4 NDUFB5 NDUFB6 NDUFB7 NDUFB8 NDUFB9 NDUFC2 NDUFS1 NDUFS2 NDUFS3 NDUFS4 NDUFS5 NDUFS6 NDUFS7 NDUFS8 NDUFV1 NDUFV2 NEBL NECAB2 NECAP1 NECTIN1 NEDD4L NEDD8 NEFH NEFL NEFM NEGR1 NELL2 NENF NES NFASC NFS1 NHERF1 NHERF2 NID1 NIPSNAP1 NIPSNAP2 NIPSNAP3A NIPSNAP3B NIT1 NIT2 NLGN2 NME1 NME3 NNT NONO NOVA2 NPDC1 NPEPPS NPLOC4 NPM1 NPTN NPTX1 NPTXR NQO1 NQO2 NRCAM NRGN NRP2 NRXN1 NRXN2 NRXN3 NSF NSFL1C NT5DC3 NTM NTN1 NTRK2 NTRK3 NUCB1 NUCKS1 NUCLEOLIN NUDC NUDCD3 NUDT16 NUDT3 NUDT4 NUDT5 NUMBL OAT OCIAD1 OCRL OGA OGDH OGDHL OGT OLA1 OLFM1 OLFML3 OMG OPA1 OPALIN OPCML OPTN OSBP OSBPL1A OSTF1 OTUB1 OXCT1 OXR1 OXSR1 P4HB PA2G4 PABPC1 PABPN1 PACS1 PACSIN1 PACSIN2 PADI2 PAFAH1B1 PAFAH1B2 PAFAH1B3 PAICS PAK1 PALLD PALM PAM PANK4 PARK7 PARP1 PBXIP1 PC PCBD1 PCBP1 PCBP2 PCCA PCCB PCDH1 PCK2 PCLO PCMT1 PCP4 PCSK1N PCYOX1 PCYT2 PDAP1 PDCD5 PDCD6 PDCD6IP PDE12 PDE1A PDE1B PDE2A PDHA1 PDHB PDHX PDIA3 PDIA4 PDIA6 PDK1 PDK2 PDK3 PDLIM4 PDLIM5 PDPK1 PDXK PDXP PDYN PEA15 PEBP1 PEF1 PEPD PFDN1 PFDN2 PFDN5 PFDN6 PFKFB2 PFKL PFKM PFKP PFN1 PFN2 PGAM1 PGAM5 PGBD5 PGD PGK1 PGLS PGM1 PGM2 PGM2L1 PGM3 PGP PGRMC1 PGRMC2 PHACTR1 PHB1 PHB2 PHF24 PHGDH PHPT1 PHYHD1 PHYHIP PHYHIPL PI4K2A PI4KA PICK1 PIN1 PIP4K2A PIP4K2B PIP4K2C PIP4P1 PIP5K1C PITHD1 PITPNA PITRM1 PKIA PKM PKP1 PKP4 PLCB1 PLCD1 PLCD3 PLCG1 PLCL1 PLD3 PLEC PLEKHA1 PLEKHB1 PLIN3 PLP1 PLPBP PLPP3 PLPPR4 PLS3 PLSCR4 PLTP PLXNA1 PLXNA4 PLXNB1 PLXNB2 PMP2 PMPCB PMVK PNP PNPO POF1B POR PPA1 PPAT PPFIA1 PPFIA2 PPFIA3 PPFIA4 PPIA PPIB PPIL1 PPM1A PPM1E PPM1H PPME1 PPP1CA PPP1CB PPP1CC PPP1R1B PPP1R21 PPP1R7 PPP1R9B PPP2CA PPP2R1A PPP2R2A PPP2R5D PPP2R5E PPP3CA PPP3CB PPP3R1 PPP5C PPT1 PRAF2 PRDX1 PRDX2 PRDX3 PRDX5 PRDX6 PREP PREPL PRG4 PRKAA1 PRKACA PRKACB PRKAR1A PRKAR1B PRKAR2A PRKAR2B PRKCA PRKCB PRKCE PRKCG PRKCSH PRKD3 PRKDC PRKRA PRMT5 PRNP PRODH PRPS1 PRPSAP2 PRR36 PRRT2 PRRT3 PRXL2A PRXL2B PSAP PSAT1 PSD PSD3 PSIP1 PSMA1 PSMA2 PSMA3 PSMA4 PSMA5 PSMA6 PSMA7 PSMB1 PSMB2 PSMB3 PSMB4 PSMB5 PSMB6 PSMB7 PSMB8 PSMC1 PSMC2 PSMC3 PSMC4 PSMC5 PSMC6 PSMD1 PSMD11 PSMD12 PSMD13 PSMD14 PSMD2 PSMD3 PSMD5 PSMD6 PSMD7 PSMD8 PSMD9 PSME1 PSME2 PSMF1 PSPC1 PTGDS PTGES2 PTGES3 PTGFRN PTGR1 PTGR3 PTK2 PTK2B PTPA PTPN11 PTPN23 PTPN5 PTPN9 PTPRA PTPRC PTPRD PTPRE PTPRN PTPRN2 PTPRS PTPRZ1 PTRHD1 PURA PYGB PYGM QARS1 QDPR QKI QPRT QSOX1 RAB10 RAB11B RAB11FIP5 RAB12 RAB14 RAB18 RAB1A RAB1B RAB21 RAB23 RAB27B RAB2A RAB2B RAB31 RAB35 RAB39B RAB3A RAB3C RAB3D RAB3GAP2 RAB4A RAB4B RAB5A RAB5B RAB5C RAB6A RAB6B RAB7A RAB8A RAB8B RABEP1 RABGGTA RABGGTB RABIF RABL6 RAC1 RACK1 RAD23B RALA RAN RANBP1 RANGAP1 RAP1B RAP1GAP RAP1GAP2 RAP1GDS1 RAP2A RAP2B RAPGEF2 RAPGEF4 RARS1 RASAL1 RASGRF2 RBBP4 RBM39 RBMX RBP1 RCAN1 RCN1 RCN2 RDH11 RDH14 RDX RELCH RETREG2 RGN RGS14 RGS6 RGS7 RHEB RHOA RHOB RHOG RHOT1 RIDA RIMBP2 RIMS1 RMDN3 RMND1 RNH1 RNPEP ROCK2 ROGDI RPH3A RPL10A RPL11 RPL12 RPL13 RPL13A RPL14 RPL15 RPL18 RPL19 RPL21 RPL22 RPL23A RPL24 RPL27 RPL27A RPL28 RPL3 RPL30 RPL31 RPL34 RPL35 RPL36 RPL4 RPL5 RPL6 RPL7 RPL7A RPL8 RPLP0 RPLP2 RPN1 RPS10 RPS11 RPS13 RPS14 RPS15A RPS16 RPS18 RPS19 RPS2 RPS20 RPS21 RPS23 RPS25 RPS26 RPS27 RPS28 RPS3 RPS3A RPS4X RPS5 RPS6 RPS6KA2 RPS8 RPS9 RPSA RPTOR RRAGA RRAGC RRAS2 RSPO2 RSPO3 RTCA RTCB RTN1 RTN3 RTN4 RTN4RL2 RUFY2 RUFY3 RUNDC3A RUVBL1 RUVBL2 RYR1 RYR2 S100A1 S100A13 S100A6 S100A7 S100A8 S100A9 S100B SACM1L SAMHD1 SAMM50 SAR1A SARS1 SARS2 SART3 SBDS SBF1 SBSN SCAI SCAMP1 SCAMP3 SCAMP5 SCARB2 SCCPDH SCG2 SCG3 SCIN SCN2A SCN2B SCO1 SCRN1 SDC4 SDCBP SDHA SDHB SDR39U1 SDSL SEC14L2 SEC22B SEC23A SEC24C SEC31A SELENBP1 SEMG1 SEPTIN10 SEPTIN11 SEPTIN2 SEPTIN3 SEPTIN4 SEPTIN5 SEPTIN6 SEPTIN7 SEPTIN8 SEPTIN9 SERINC1 SERPINA1 SERPINA3 SERPINB1 SERPINB12 SERPINB3 SERPINB6 SERPINB9 SERPINC1 SERPINE2 SERPINH1 SET SFN SFPQ SFRP1 SFXN1 SFXN3 SFXN5 SGIP1 SGSM1 SGTA SH3BGRL SH3BGRL2 SH3BGRL3 SH3GL1 SH3GL2 SH3GL3 SH3GLB1 SH3GLB2 SHANK1 SHANK3 SHC3 SHMT2 SHPK SHTN1 SIRPA SIRT2 SIRT5 SKP1 SLC12A2 SLC12A5 SLC17A7 SLC1A2 SLC1A3 SLC1A4 SLC25A11 SLC25A12 SLC25A13 SLC25A22 SLC25A25 SLC25A3 SLC25A4 SLC25A46 SLC25A5 SLC25A6 SLC2A1 SLC2A13 SLC2A3 SLC30A3 SLC30A9 SLC32A1 SLC3A2 SLC44A1 SLC44A2 SLC4A10 SLC4A4 SLC6A11 SLC6A17 SLC7A14 SLC7A5 SLC8A1 SLC8A2 SLC9A6 SLIT1 SLIT2 SLK SMAD2 SMAP1 SMAP2 SMOC1 SMPD3 SNAP25 SNAP29 SNAP91 SNAPIN SNCA SNCB SNCG SND1 SNPH SNRNP70 SNRPD2 SNRPD3 SNRPN SNTA1 SNTB1 SNX1 SNX12 SNX2 SNX27 SNX3 SNX30 SNX4 SNX5 SNX6 SOD1 SOD2 SOD3 SORBS1 SORBS2 SORD SORL1 SORT1 SPARC SPARCL1 SPART SPOCK1 SPOCK2 SPON1 SPR SPRR2D SPTAN1 SPTB SPTBN1 SPTBN2 SPTBN4 SQSTM1 SRC SRCIN1 SRGAP2 SRGAP3 SRI SRM SRPK2 SRR SRSF1 SRSF2 SRSF3 SRSF6 SRSF7 SSBP1 ST13 STAM STARD7 STAT1 STAT3 STIM1 STIP1 STK32C STMN1 STMN2 STMN3 STOM STOML2 STON2 STRAP STRN STRN3 STS STUB1 STUM STX12 STX16 STX1A STX1B STX4 STX6 STX7 STX8 STXBP1 STXBP3 STXBP5 STXBP6 SUB1 SUCLA2 SUCLG1 SUCLG2 SUGT1 SULT4A1 SV2A SV2B SVIP SYN1 SYN2 SYN3 SYNCRIP SYNE1 SYNGAP1 SYNGR1 SYNGR3 SYNJ1 SYNM SYNPO SYNPR SYP SYT1 SYT11 SYT12 SYT5 SYT7 TAGLN2 TAGLN3 TALDO1 TARDBP TARS1 TAX1BP3 TBC1D10B TBC1D17 TBC1D24 TBC1D9B TBCA TBCB TBCC TBCD TCEAL3 TCP1 TCP11L1 TF TFAM TFG TGFBI TGM1 TGM2 TGM3 THY1 TIMCC TIMM13 TIMM44 TIMM8A TIMM9 TINAGL1 TIPRL TJP1 TJP2 TK2 TKFC TKT TLN1 TLN2 TMED9 TMEFF2 TMEM106B TMEM11 TMEM160 TMEM163 TMEM43 TMEM65 TMOD1 TMOD2 TMPO TMSB10 TMSB4X TMT1A TMX1 TMX4 TNC TNIK TNPO1 TNR TNS1 TOLLIP TOM1 TOM1L2 TOMM20 TOMM22 TOMM34 TOMM6 TOMM70 TPD52 TPD52L2 TPI1 TPM1 TPM3 TPM4 TPP1 TPPP TPPP3 TPRG1L TPT1 TRAP1 TRAPPC1 TRAPPC3 TRAPPC4 TRAPPC5 TRAPPC9 TRIM2 TRIM25 TRIM3 TSC2 TSC22D1 TSC22D4 TSFM TSG101 TSN TST TSTD1 TTC1 TTC7B TTLL12 TTYH1 TUBA1A TUBA1B TUBA4A TUBA8 TUBB TUBB2A TUBB2B TUBB3 TUBB4A TUBB4B TUBB6 TUBB8 TUBGCP6 TUFM TWF1 TWF2 TXN TXNDC17 TXNDC5 TXNL1 TXNRD1 TXNRD2 UBA1 UBA2 UBA52 UBA6 UBE2K UBE2L3 UBE2M UBE2N UBE2O UBE2V1 UBL4A UBQLN1 UBQLN2 UBR4 UBXN6 UCHL1 UFC1 UFD1 UFL1 UGGT1 UGP2 UNC13A UPF1 UQCC2 UQCRB UQCRC1 UQCRC2 UQCRFS1 UQCRH UQCRQ USO1 USP14 USP5 USP7 USP9X VAC14 VAMP1 VAMP2 VAMP7 VAPA VAPB VARS1 VAT1 VAT1L VBP1 VCAN VCL VCP VDAC1 VDAC2 VDAC3 VGF VIM VIP VPS11 VPS16 VPS18 VPS26A VPS26B VPS29 VPS33A VPS33B VPS35 VPS45 VPS4A VPS51 VPS52 VPS53 VSNL1 VTA1 VTI1B VTN VWA5A WARS1 WASF1 WASF2 WASF3 WASL WBP2 WDR1 WDR13 WDR37 WDR44 WDR47 WDR7 WDR77 WFDC12 WFS1 WNK1 XPNPEP1 XPO1 XPO7 XPOT XRCC5 XRCC6 YARS1 YJEFN3 YKT6 YOD1 YWHAB YWHAE YWHAG YWHAH YWHAQ YWHAZ

Column: 40478_2022_1356_MOESM1_ESM.xlsx-Table_3_-_Enriched_in_EOAD_DS-Unnamed_1; 40478_2022_Article_1356.nxml--Gene
Genes (48): AGRN APCS APOE APP ARFGEF3 ARL8B ATP9A C1QB C1QC C3 C4A CAPG CLCN6 CLIC1 CLSTN1 CLU COL25A1 CPE CRTAC1 DKK3 EZR GPC1 GPNMB HTRA1 LAMTOR1 LRP1 MDK MSN NDP NELL2 NPTX1 NRXN1 NRXN2 NTN1 OLFML3 PLD3 PTGDS RRAGC RUNDC3A SERPINE2 SMOC1 SPON1 STX12 STX8 TMEFF2 TPP1 VAMP7 VIM

Column: 40478_2022_1356_MOESM1_ESM.xlsx-Table_4_-_Enriched_in_EOAD_only-Unnamed_1
Genes (19): ASAH1 CHMP6 CTSD EPDR1 FTL HLA-DRA LCP1 LIN7B NCSTN PLXNB2 S100A1 SDC4 SERPINA3 SLC1A4 SLC2A13 SLC4A4 SOD3 SPARCL1 SPOCK2

Column: 40478_2022_1356_MOESM1_ESM.xlsx-Table_5_-_Enriched_in_DS_only-Unnamed_1
Genes (58): ACP2 APLP1 APLP2 APOA1 ARL8A ATG9A C4B CAPS CFH CLCN7 CLSTN3 COL18A1 COL6A3 ENAH FERMT3 FGF1 FLT1 GFAP GNG12 H2AC14 ITGB2 ITGB4 ITM2C LGALS9 NPLOC4 NQO1 NRXN3 PADI2 PI4K2A PIP4P1 PLCD1 PPT1 PRKD3 PSAP RAB39B RDX RRAGA RSPO3 S100A6 SAMHD1 SCARB2 SCIN SERINC1 SLC9A6 STX7 SYNM SYT11 TGFBI TMEM106B TMX1 TOLLIP TOM1 TSN VGF VPS11 VPS18 VTI1B WASF2

Column: 40478_2022_1356_MOESM1_ESM.xlsx-Table_6_-_Chr21_proteins-Unnamed_1
Genes (21): APP ATP5PF ATP5PO CBR1 CBR3 CCT8 COL18A1 CSTB CXADR GART GATD3 ITGB2 MX1 NCAM2 PCP4 PDXK PFKL RCAN1 S100B SOD1 SYNJ1
